Paper: PMC1274256
Source: Rummagene, which extracts columns of genes from supplementary tables. Genes are given as human symbols even where the study used another organism, and not in the table's order.

Column: 1471-2105-6-60.nxml--Gene_Symbol
Caption: To demonstrate the SNP selection process from dbSNP using SNPHunter, we applied SNPHunter for S**1**  Size, location, and the estimated number of SNPs for each of the 10 candidate genes for type 2 diabetes mellitusCAPN10FABP4IL6NOS3PPARGTNFUCP2CRPESR1AR
Genes (10): AR, CAPN10, CRP, ESR1, FABP4, IL6, NOS3, PPARG, TNF, UCP2
